Paper: PMC8419706
Gene lists read by software from the paper's tables and supplementary files (Rummagene). Names were converted to human gene symbols, whatever the organism studied; row order is not kept.

Column: EMBR-22-e51328-s005.xlsx-Sheet1-Gene
Caption: 213 positive or negative regulators, which were also highly expressed in Ramos cells (Dataset **EV3**)  Dataset EV3  Click here for additional data file
Genes (209): AAAS ACADS ACP1 ADAMTS6 AGFG1 AMBRA1 ANKFY1 ANKRD54 AP3B1 AP3D1 AP3M1 ARHGAP30 ARHGEF12 ARL8B ARNT ARPC4 ARSB ATG9A ATP1A1 ATRAID BCAS3 BCL2L12 BCOR BLM BLOC1S6 BRAP BRCC3 C15orf61 C9orf85 CAB39 CAPN7 CBFA2T2 CBLB CCDC18 CCDC91 CD79A CHD9 CLEC16A CLPB CNOT4 CPEB3 CRYZL1 CSGALNACT2 CTH CTSA CTSO CTSS CXXC5 DAZAP1 DLG4 DMAP1 DOCK2 DTNBP1 EEFSEC EIF4G3 EIPR1 EPN1 EPS15 EXOC7 F8A1 FAM3C FBXO48 FCHO1 FNDC3A FUBP1 GALC GET1 GMEB2 GPI GPR107 GUSB GXYLT1 HEXD HIP1 HLCS HSDL1 ICMT IL17RB ING4 IPPK IQSEC1 JAK2 KDELR1 KIAA1328 KICS2 KIF4B KLHL7 LAMC1 LAMP1 LCOR LMBRD2 LNP1 LONP2 LPCAT1 LPCAT4 LRIG1 LRP8 LRRK1 MAEA MANF MAP3K7CL MCM7 MCTS1 MECR MFN1 MFSD12 MIX23 MMD MON1B MON2 MRM1 MRPL53 MSH3 MTA2 MTHFR NFATC3 NFKBIE NPC2 NPRL2 NSD3 OSGIN2 P4HTM PAN2 PDCD10 PDCD5 PDXK PER1 PGAM5 PHKB PHRF1 PI4K2B PICALM PIEZO1 PLA2G15 PLEKHM1 PREP PRKRIP1 RAB14 RAB21 RAB3GAP2 RAB5C RAB6A RAB7A RABGAP1L RAC3 RAP2A RAP2B RBM3 RBM5 RCCD1 REEP5 RFX7 RIF1 RMC1 RNF126 RPRD1B RUBCNL SAP130 SEC14L1 SEC16B SEL1L3 SEPHS2 SETD2 SFSWAP SLC17A5 SLC25A44 SLC27A1 SLC33A1 SLC9C2 SMDT1 SNAPIN SNX3 SPI1 SPICE1 SPRING1 SPTLC2 SRSF10 SRSF11 STK24 STK26 STX7 STYXL1 SUMF1 TAF1L TFAP4 THAP7 THOP1 TMEM127 TRAF2 UBA6 UBL4A UBLCP1 UQCC1 UROS USP21 VCPIP1 VPS11 VPS13A VPS33A VPS39 WASF2 ZBTB7A ZDHHC24 ZDHHC6 ZFYVE26 ZNF670 ZNF787 ZRSR2 ZWINT

Column: EMBR-22-e51328-s005.xlsx-Sheet1-Essential_genes
Caption: 213 positive or negative regulators, which were also highly expressed in Ramos cells (Dataset **EV3**)  Dataset EV3  Click here for additional data file
Genes (14): ATP6V0C CD79A EIF6 FAU HMGCS1 HSPA5 NSF POLR2L PSMA5 RPL6 RPS18 SMU1 TOP2A XAB2

Column: EMBR-22-e51328-s003.xls-matrix17-Gene_names
Caption: denotes examples of negative regulators of internalization. Full results can be found in Datasets **[Link]**  Dataset EV4  Click here for additional data file
Genes (1246): AARSD1 ABCD3 ABCE1 ABCF1 ABCF2 ABCF3 ACACA ACACB ACAP1 ACAP2 ACIN1 ACLY ACTB ACTBL2 ACTG1 ACTL6A ACTR2 ACTR3 ACTR5 ACTR8 ADAR ADD3 ADNP ADRM1 AEBP1 AFDN AFG2A AGAP2 AGO2 AGTPBP1 AHCTF1 AHSA1 AIMP1 AIMP2 AKAP13 AKAP17A AKAP8L ALDH18A1 ALYREF ANAPC1 ANAPC5 ANKHD1 ANKRD17 ANXA2 AP1B1 AP2A1 AP2A2 AP2B1 AP2M1 AP3B1 AP3D1 AP3M1 AP3S1 AP3S2 APOBEC3C APOC3 AQR ARCN1 ARF4 ARGLU1 ARHGAP15 ARHGAP31 ARHGAP4 ARHGAP45 ARHGDIB ARHGEF1 ARHGEF2 ARHGEF7 ARID1A ARID2 ARID4A ARL1 ARL6IP4 ARPC1B ARPC2 ARPC3 ARPC4 ARRB2 ASF1A ASH2L ASNS ATAD3A ATM ATP2A2 ATP2A3 ATP5F1A ATP5F1B ATP5F1C ATP5MF ATP5PO ATXN10 ATXN2L AUP1 AURKAIP1 BABAM2 BACH2 BAG2 BAZ1A BAZ1B BBS9 BBX BCAS2 BCCIP BCR BDH1 BICD2 BICRAL BLNK BMS1 BOD1L1 BOP1 BPTF BRD7 BRD9 BRI3BP BRIX1 BTF3 BTK BUB3 BUD23 C12orf43 C19orf53 C1QBP C1orf35 CAAP1 CACTIN CACYBP CAD CAMSAP1 CAND1 CANX CAPRIN1 CAPZA1 CAPZA2 CAPZB CBX3 CCAR1 CCAR2 CCDC124 CCDC43 CCDC47 CCNK CCNL1 CCNT1 CCT2 CCT3 CCT4 CCT5 CCT6A CCT7 CCT8 CD22 CD2AP CD2BP2 CD79A CD79B CDC123 CDC27 CDC37 CDC40 CDC5L CDCA2 CDK1 CDK12 CDK9 CEBPZ CFAP20 CFL1 CGNL1 CHAF1B CHAMP1 CHD2 CHD3 CHD4 CHD6 CHD7 CHD8 CHEK1 CHERP CHORDC1 CKAP2 CKAP4 CKAP5 CLEC16A CLK2 CLTC CMYA5 CNN2 CNOT1 CNOT10 CNOT2 CNOT3 CNOT9 CNP CNTRL CNTROB COG1 COIL COPA COPB1 COPB2 COPE COPG1 COPG2 COPS7B CORO1A COXFA4 CPSF1 CPSF2 CPSF3 CPSF4 CPSF6 CPSF7 CRKL CRNKL1 CSDE1 CSE1L CSNK2A2 CSNK2B CTCF CTPS1 CTR9 CUL3 CUL4A CWC22 CYFIP2 DARS1 DAXX DBNL DDOST DDX1 DDX10 DDX17 DDX18 DDX20 DDX21 DDX23 DDX24 DDX27 DDX39A DDX39B DDX41 DDX42 DDX46 DDX47 DDX49 DDX5 DDX50 DDX52 DDX54 DDX55 DDX6 DECR1 DEK DENND2D DERL2 DGKZ DHCR24 DHCR7 DHFR DHX15 DHX16 DHX29 DHX30 DHX36 DHX37 DHX8 DHX9 DIAPH1 DIDO1 DIMT1 DIS3 DIS3L DKC1 DMD DNAH8 DNAJA1 DNAJA2 DNAJA3 DNAJA4 DNAJB1 DNAJB6 DNAJC10 DNAJC11 DNAJC13 DNAJC2 DNM1L DNM2 DNMBP DNTTIP1 DOCK10 DOCK2 DOCK8 DPF2 DPYSL2 DRG1 DST DTX1 DUT DVL2 DVL3 DYNC1H1 DYNC1LI1 EBP EED EEF1B2 EEF1D EEF1E1 EEF1G EEF2 EEFSEC EFCAB5 EFHD2 EFTUD2 EIF2B1 EIF2B3 EIF2B4 EIF2B5 EIF2D EIF2S1 EIF2S2 EIF3A EIF3B EIF3D EIF3E EIF3F EIF3I EIF3K EIF3L EIF3M EIF4A1 EIF4A3 EIF4B EIF4E EIF4G1 EIF4G2 EIF5B EIF6 ELAVL1 ELF1 ELOA EMD EMG1 EPB41 EPB41L2 EPRS1 EPS15 EPS15L1 ERAP1 ERCC3 ERCC6L ERH ERICH1 ERLIN2 ESF1 ESYT1 ESYT2 ETF1 EXOC1 EXOSC10 EXOSC2 EXOSC3 EXOSC4 EXOSC5 EXOSC6 EXOSC7 EXOSC8 EXOSC9 EZR FAM111A FAM111B FAM120A FAM120B FAM91A1 FANCI FARSA FASN FAU FBL FBXL12 FCHSD2 FCRLA FDPS FEN1 FERMT3 FIP1L1 FKBP11 FLII FLNA FRG1 FTSJ3 FXR1 G3BP1 G3BP2 GALK1 GAPDH GAR1 GART GATAD2A GATAD2B GBF1 GCN1 GEMIN4 GEMIN5 GIGYF2 GLYR1 GMPS GNG4 GNL2 GNL3 GNL3L GPATCH1 GPATCH4 GRB2 GRK2 GRWD1 GTF2E2 GTF2H4 GTF2I GTF3C1 GTF3C3 GTPBP4 H1-10 H1-2 H1-3 H1-4 H1-5 H3-3A H3C15 H4C1 HACD3 HADHA HADHB HAT1 HBS1L HCFC1 HCLS1 HDAC1 HDAC2 HDLBP HEATR1 HELLS HERC2 HIRA HK2 HLA-DRA HMGCS1 HMGXB4 HNRNPA0 HNRNPA2B1 HNRNPA3 HNRNPC HNRNPD HNRNPF HNRNPH1 HNRNPH2 HNRNPH3 HNRNPK HNRNPL HNRNPM HNRNPR HNRNPU HNRNPUL1 HNRNPUL2 HP1BP3 HPSE HSD17B10 HSD17B12 HSP90AA1 HSP90AB1 HSP90B1 HSPA4 HSPA5 HSPA8 HSPA9 HSPB1 HSPD1 HSPH1 HTT HUWE1 IARS1 IFI16 IGF2BP1 IGF2BP3 IK ILF2 ILF3 IMMT ING1 INO80 INO80D INPP5D INTS1 INTS4 INTS7 IPO11 IPO4 IPO5 IPO7 IPO8 IPO9 IQGAP1 IQGAP2 IST1 ITSN2 IWS1 JAK1 KARS1 KDELR1 KDM1A KDM3B KDM4B KDM5A KEAP1 KHDRBS1 KIF11 KIF22 KIF2A KIF2C KIFC1 KIT KLHDC4 KLHL6 KLHL7 KMT2A KNOP1 KPNA1 KPNA2 KPNA3 KPNA4 KPNB1 KTN1 LARP1 LARP4 LARP7 LARS1 LAS1L LASP1 LBR LCK LCP1 LDHA LDHB LENG8 LIG3 LMNB1 LMNB2 LONP1 LPXN LRPPRC LRRC47 LRRC59 LRRFIP1 LRWD1 LSM5 LSP1 LTV1 LUC7L LUC7L2 LUC7L3 LYAR MACF1 MAGOH MAP1B MAP2K3 MAP3K11 MAP4 MAP4K2 MAP4K4 MAPRE2 MAT2A MATR3 MBD2 MBD3 MCCC1 MCCC2 MCM2 MCM3 MCM4 MCM5 MCM6 MCM7 MCRS1 MCTS1 MDN1 MEAF6 MED1 MED14 MED16 MED19 MED4 MEF2B METAP2 METTL13 MLLT6 MMS19 MOGS MPHOSPH10 MPHOSPH8 MRE11 MRPS27 MRPS9 MRTO4 MS4A1 MSH2 MSH3 MSH6 MT-ATP6 MTA1 MTA2 MTA3 MTAP MTDH MTHFD1 MTREX MYBBP1A MYCBP2 MYH9 MYL6 MYO18A MYO1E MYO1G MYO9B NAA15 NAA16 NAA40 NACA NAE1 NAF1 NAMPT NAP1L1 NAP1L4 NARS1 NAT10 NBN NCAPD2 NCAPG NCAPH NCBP1 NCKAP1L NDUFA10 NDUFA9 NDUFS2 NELFE NEMF NFATC2 NFRKB NHP2 NIFK NIPBL NKTR NOB1 NOC2L NOC3L NOC4L NOL10 NOL11 NOL6 NOL9 NOLC1 NOM1 NONO NOP10 NOP14 NOP2 NOP53 NOP56 NOP58 NOP9 NPEPPS NPM1 NPM3 NR3C1 NSA2 NSUN2 NSUN4 NSUN5 NUCLEOLIN NUDC NUDCD1 NUDT21 NUFIP2 NUMA1 NUP133 NUP153 NUP160 NUP188 NUP205 NUP214 NUP50 NUP88 NUP93 NUP98 NXF1 OAS2 OGT ORC5 OSBPL8 OSTC PABPC1 PABPC4 PABPN1 PAICS PAK1IP1 PARP1 PARVA PAXBP1 PBRM1 PCBP1 PCBP2 PCF11 PCID2 PCMT1 PCNA PCNP PDCD6IP PDIA5 PDIA6 PDLIM1 PDS5A PDS5B PES1 PFDN5 PFKL PFKM PFKP PGAM5 PHB1 PHB2 PHF10 PHF2 PHF3 PHF6 PHGDH PICALM PIGS PINX1 PIP4K2B PKM PLCG2 PLEC PLRG1 PMS2 PNN POGZ POLD1 POLDIP3 POLR1A POLR1B POLR1C POLR1D POLR1E POLR1F POLR1G POLR1H POLR2A POLR2B POLR2E POLR2H POLR2L POLR3A POLRMT POP1 PPAN PPIA PPIB PPIG PPIL1 PPIL3 PPIL4 PPP1CA PPP1CB PPP1CC PPP1R10 PPP2R1A PPP2R2A PPP4R3A PPP4R3B PPP6C PPP6R3 PRDM10 PRDX1 PRDX6 PRKAR2A PRKAR2B PRKCI PRKD2 PRKDC PRMT1 PRMT5 PRP4K PRPF19 PRPF3 PRPF31 PRPF38B PRPF4 PRPF40A PRPF6 PRPF8 PSIP1 PSMC1 PSMC2 PSMC3 PSMC4 PSMC5 PSMD1 PSMD2 PSMD3 PSMD4 PSPC1 PTBP1 PTDSS1 PTPN11 PTRH2 PUF60 PUM3 PUS1 PWP2 PXK PYM1 QSER1 RAB7A RABL6 RAC2 RACK1 RAD21 RAD50 RAE1 RALY RAN RANBP2 RANBP9 RANGAP1 RAPGEF6 RARS1 RASA2 RASAL3 RB1 RBBP4 RBBP5 RBBP6 RBBP7 RBM14 RBM15 RBM17 RBM22 RBM25 RBM26 RBM27 RBM28 RBM39 RBM42 RBM8A RBPJ RCC2 RCL1 REL REPS1 RFC1 RFC2 RFC3 RFC4 RFC5 RFTN1 RIF1 RIMS1 RIOK1 RIOX2 RNASE4 RNF213 RNPS1 RP9 RPA1 RPAP3 RPF2 RPL10 RPL10A RPL11 RPL12 RPL13 RPL13A RPL14 RPL15 RPL17 RPL18 RPL18A RPL19 RPL21 RPL22 RPL23 RPL23A RPL24 RPL26 RPL26L1 RPL27 RPL27A RPL28 RPL29 RPL3 RPL30 RPL31 RPL32 RPL34 RPL35 RPL35A RPL36 RPL37 RPL37A RPL38 RPL4 RPL5 RPL6 RPL7 RPL7A RPL7L1 RPL8 RPL9 RPLP1 RPLP2 RPN1 RPN2 RPP30 RPS11 RPS12 RPS13 RPS14 RPS15 RPS15A RPS16 RPS17 RPS18 RPS19 RPS2 RPS20 RPS23 RPS24 RPS25 RPS29 RPS3 RPS3A RPS4X RPS5 RPS6 RPS7 RPS8 RPS9 RPSA RPTOR RRN3 RRP1 RRP12 RRP1B RRS1 RSBN1 RSBN1L RSL24D1 RTRAF RUVBL1 RUVBL2 SAP18 SART1 SART3 SBNO1 SDAD1 SEC16A SEC61A1 SEC62 SELENOH SENP7 SETDB2 SF1 SF3A1 SF3A3 SF3B1 SF3B2 SF3B3 SF3B4 SF3B5 SF3B6 SFPQ SFSWAP SFXN1 SGO2 SH3GL1 SH3KBP1 SIN3A SKIC3 SKIC8 SKP1 SLC1A5 SLC25A1 SLC25A10 SLC25A11 SLC25A13 SLC25A3 SLC25A4 SLC25A5 SLC25A6 SLC2A1 SLC39A14 SLC3A2 SLU7 SMARCA4 SMARCA5 SMARCB1 SMARCC1 SMARCC2 SMARCD1 SMARCD2 SMARCE1 SMC1A SMC2 SMC3 SMC4 SMCHD1 SMN1 SMPD4 SMU1 SND1 SNRNP200 SNRNP40 SNRNP70 SNRPA1 SNRPD1 SNRPD2 SNRPD3 SNRPE SNRPF SNU13 SNW1 SON SORBS2 SPEF2 SPOUT1 SPTAN1 SPTBN1 SRBD1 SREK1 SREK1IP1 SRM SRP14 SRP68 SRP72 SRP9 SRPK1 SRPK2 SRPRA SRPRB SRRM1 SRRM2 SRRT SRSF1 SRSF10 SRSF11 SRSF2 SRSF3 SRSF6 SRSF7 SRSF8 SRSF9 SSBP1 SSR4 SSRP1 STRAP STRN STT3A STT3B SUGP2 SUGT1 SUPT16H SUPT20H SURF4 SURF6 SWAP70 SYNCRIP TAF10 TAF11 TAF12 TAF13 TAF2 TAF3 TAF4 TAF4B TAF5 TAF6 TAF7 TAF8 TAF9 TAF9B TAGLN2 TAOK3 TARDBP TARS3 TAS2R20 TBC1D10B TBC1D4 TBC1D5 TBL1XR1 TBL2 TBL3 TBXT TCERG1 TCHH TCL1A TCOF1 TCP1 TECR TERT TEX10 TFAM TFCP2 TFRC THOC1 THOC2 THOC3 THOC5 THOC6 THOC7 THRAP3 TIMM50 TLN1 TM7SF2 TMA16 TMEM33 TMF1 TMOD3 TMPO TMT1A TNPO1 TNPO3 TOMM22 TOMM40 TOP1 TOP1MT TOX4 TRA2A TRA2B TRAM1 TRAP1 TRIM25 TRIM28 TRMT10C TRMT112 TSPO TSPYL1 TSR1 TTF1 TTF2 TTN TUBA1B TUBA1C TUBA4A TUBB TUBB3 TUBB6 TUBB8 TUBGCP3 TUFM TUT7 TWF2 TXN U2AF1 U2AF2 U2SURP UBA1 UBAP2 UBAP2L UBE2L6 UBE2M UBE2O UBP1 UBR1 UBR4 UBTF UCHL5 UHRF1 UIMC1 UPF1 UPF2 UQCRC2 URB1 USO1 USP10 USP16 USP39 USP42 USP7 UTP14A UTP18 UTP20 UTP23 UTP3 VAPA VARS1 VAV1 VDAC1 VDAC2 VIRMA VPS13C VPS51 WARS1 WASF2 WDHD1 WDR11 WDR3 WDR33 WDR36 WDR44 WDR5 WDR75 WDR77 WDR82 WIZ WRAP53 WTAP XAB2 XPO1 XPO5 XPOT XRCC5 XRCC6 XRN2 YARS1 YBX1 YTHDC1 YTHDF2 YWHAB YWHAE YWHAG YWHAQ YWHAZ ZBTB11 ZC3H11A ZC3H14 ZC3H18 ZC3H4 ZC3HAV1 ZCCHC17 ZFC3H1 ZMYND8 ZNF106 ZNF148 ZNF207 ZNF24 ZNF326 ZNF638
